Gene lists read by software from the paper's tables and supplementary files (Rummagene). Names were converted to human gene symbols, whatever the organism studied; row order is not kept.

Genes (38): ADAMTS2 AGAP1 ANKEF1 ASB18 BBS9 CACNA2D4 CCT7 CLEC16A CPLX2 DCC DEFB1 DLGAP2 DNAH11 DNMT3A EPHA7 FOXO3 GABRD GALNT14 GRM7 HHAT HLA-G LRMDA MARCHF6 MX1 MYT1L NRIP1 NXPH2 PGM2L1 PIP5K1B PPP1R14C PSD3 SGIP1 SLC9A9 STXBP6 TF TRIM10 ZBTB16 ZFAT
Column: v1.xml-Table_2-P_PAT

Paper: PMC9884465
